Paper: PMC11740474
Gene lists read by software from the paper's tables and supplementary files (Rummagene). Names were converted to human gene symbols, whatever the organism studied; row order is not kept.

Column: v1.xml-Table_1-GeneName
Genes (12): GRIN2B, GRIN3A, KYAT1, DAO, PLAT, AADAT, SERPINE1, NOS3, GRIN2C, GRIN1, SRR, DAOA
